Source: Rummagene, which extracts columns of genes from supplementary tables. Genes are given as human symbols even where the study used another organism, and not in the table's order.

Genes (6): C2, C3, C4A, C5, C6, C7
Column: 41598_2024_83208_MOESM1_ESM.docx-0-Level; 41598_2024_83208_MOESM2_ESM.docx-0-Level

Paper: PMC11682435
